Paper: PMC6723404
Gene lists read by software from the paper's tables and supplementary files (Rummagene). Names were converted to human gene symbols, whatever the organism studied; row order is not kept.

Column: jcm-08-01244.nxml--Transcription_Factor
Caption: whether these transcription factors were potentially regulating DEGs in each subtype. As shown in **Table 3**  Transcription factor (TF) analysis as assessed by GePSSTAT1IRF1GATA3IRF7SPI1IRF8STAT4STAT2IRF9IKZF1PMLSRYEBF1PLAGL1SOX5IKZF3E2F3IRF6NFIATHRANFIBTBX5NR1D1HSF2EMX2SIX3TFAP2BTCF7L1PEG3FOXN3PAX9GRHL2TFECHOXC10NFIXPPARGC1AHOXC4MESP1POU2F3ZNF704HLF
Genes (41): TCF7L1 NFIA HLF PLAGL1 IRF9 MESP1 IRF7 PEG3 NFIX STAT2 E2F3 POU2F3 GRHL2 NR1D1 SOX5 GATA3 IKZF1 SRY PPARGC1A IRF6 SPI1 IRF8 HOXC4 ZNF704 HOXC10 THRA TFEC TFAP2B TBX5 HSF2 FOXN3 PAX9 EMX2 IRF1 PML STAT4 STAT1 NFIB EBF1 SIX3 IKZF3
